Gene lists read by software from the paper's tables and supplementary files (Rummagene). Names were converted to human gene symbols, whatever the organism studied; row order is not kept.

Genes (19): FAU, HTR1E, PSMD1, RPS13, RPS15, RPS16, RPS17, RPS18, RPS19, RPS20, RPS21, RPS23, RPS24, RPS25, RPS26, RPS27, RPS28, RPS29, RPS5
Column: 2421-4248-58-E13.nxml--Search_item
Caption: available from the literature. The results obtained from the search strategy are shown in **Table I**  Search strategy and resultsS1S2S3S4S5S6S7S8S9S10S11S12S13S14S15S16S17S18S19S20S21S22S23S24S25S26S27S28S29S30S31S32

Paper: PMC5432774
